Paper: PMC11629389
Gene lists read by software from the paper's tables and supplementary files (Rummagene). Names were converted to human gene symbols, whatever the organism studied; row order is not kept.

Column: pr4c00841_si_003.xlsx-Table_S1-Unnamed_1
Genes (14): CFL1, DCTN2, FKBP1A, HSP90AB1, MYH9, PABPC1, PDLIM7, PRKCD, PSMD9, SEPTIN5, SNCA, TUBA4A, UBE2L3, VASP

Column: pr4c00841_si_003.xlsx-Table_S1-Unnamed_2
Genes (107): ABI1, ARAP1, ARHGAP45, ARPC5, C19orf33, CALD1, CAVIN2, CDC42BPB, CFL1, CHGA, CNN2, COL1A1, CORO1A, CORO1C, CPN2, CRKL, CSRP1, DBI, DBN1, DCTN2, DOK3, EEF1G, EHD3, FAM120A, FERMT3, FGL2, FKBP1A, FKBP3, GPC1, GRAP2, GSN, GSTP1, GXYLT1, H3C10, HBB, HGFAC, HIKESHI, HSP90AB1, HSPB1, IGF2, INF2, IRAG2, LAMTOR3, LCP2, LGALSL, LIPG, LPP, LTBP2, LY6G6F, LYPLA1, MANF, MAPRE2, MIF, MPIG6B, MSRA, MYH9, NEXN, NSFL1C, PABPC1, PCBP1, PDLIM5, PDLIM7, PGLS, PIN1, PLEK, PPIA, PPP1R14A, PRKCD, PSMD9, RAB14, RAB1B, RAB27B, RAD23B, RGS10, RNF11, RTN1, RTN4, SEC22B, SEPTIN5, SEPTIN9, SH3BGRL3, SKAP2, SLC9A9, SNCA, SPTB, STIM1, STX7, SYTL4, TBC1D15, TLN1, TOM1L2, TREML1, TSG101, TUBA4A, TUBB8, UBE2D3, UBE2I, UBE2L3, UBE2N, UFC1, VASP, VPS29, WDR44, WIPF1, YWHAZ, ZG16, ZYX
